Source: Rummagene, which extracts columns of genes from supplementary tables. Genes are given as human symbols even where the study used another organism, and not in the table's order.

Genes (12): CCR10 CCR4 CCR6 CCR7 CCR8 CCR9 CX3CR1 CXCR3 CXCR4 CXCR5 CXCR6 XCR1
Column: cancers-13-05542.nxml--Receptor
Caption: to use the term ‘immune chemokines’ for most of the homeostatic and dual chemokines (**Table 1**)  Immune chemokinesCCL17, CCL22CCL20CCL19, CCL21CCL1CCL25CCL28CXCL9, CXCL10, CXCL11CXCL12CXCL13CXCL16CX3CL1XCL1

Genes (9): CCL1 CCL20 CCL25 CCL28 CX3CL1 CXCL12 CXCL13 CXCL16 XCL1
Column: cancers-13-05542.nxml--Ligand

Paper: PMC8583476
